Source: Rummagene, which extracts columns of genes from supplementary tables. Genes are given as human symbols even where the study used another organism, and not in the table's order.

Genes (12): AKT1, CDH1, EGFR, ERBB2, ESR1, FGFR1, FGFR4, HRAS, KRAS, MET, PIK3CA, TP53
Column: cancers-13-03489.nxml--Gene
Caption: the traceability of the tumor at the plasma level. The final list of targets (**Table 1**)  List of the BC-monitor gene panel with specific hotspots across each gene and positions of the regions of interest according to GRCh38-hg38AKT1CDH1EGFR19. exon21. exonESR19. exon10. exonFGFR1FGFR4HER220. exonHRAS3. exonKRASMETPIK3CATP53

Paper: PMC8305126
